Source: Rummagene, which extracts columns of genes from supplementary tables. Genes are given as human symbols even where the study used another organism, and not in the table's order.

Genes (21): BBS9 C12orf57 C2 C3 C4A C5 C6 C7 C9 CD82 CKLF CNOT11 MIEN1 NUCLEOLIN PLAC8 POLR3E POLR3F POLR3G POLR3H SUPT20H TBL1XR1
Column: 12276_2024_1328_MOESM3_ESM.xlsx-Supplementary_Table_2a-Leiden; 12276_2024_1328_MOESM3_ESM.xlsx-Supplementary_Table_2b-setA; 12276_2024_1328_MOESM4_ESM.xlsx-Supplementary_Table_3b-setA; 12276_2024_1328_MOESM4_ESM.xlsx-Supplementary_Table_3c-setA; 12276_2024_1328_MOESM6_ESM.xlsx-Supplementary_Table_5b-Leiden

Genes (20): BBS9 C12orf57 C2 C3 C4A C5 C6 C7 C9 CD82 CKLF MIEN1 NUCLEOLIN PLAC8 POLR3E POLR3F POLR3G POLR3H SUPT20H TBL1XR1
Column: 12276_2024_1328_MOESM6_ESM.xlsx-Supplementary_Table_5a-Leiden

Genes (630): ADNP2 AIRE ALX1 ALX3 ARGFX ARID3A ARNT ARX ASCL2 ATF3 ATF4 ATF5 ATF6 ATF6B ATOH7 ATOH8 BACH2 BARHL1 BARHL2 BARX1 BATF BATF3 BCL11A BCL3 BCL6 BCL6B BCLAF1 BHLHE22 BHLHE23 BHLHE40 BHLHE41 BPTF BRCA1 BSX CAT CDX1 CDX2 CDX4 CEBPA CEBPB CEBPD CEBPE CEBPG CEBPZ CHD2 CLOCK CREB1 CREB3L2 CREB5 CREBZF CREM CRX CTCF CTCFL CUX1 DBX1 DDIT3 DLX1 DLX2 DLX3 DLX4 DLX5 DLX6 DMBX1 DMRT1 DPRX DRGX E2F1 E2F2 E2F3 E2F4 E2F6 E2F7 E2F8 E4F1 EBF1 EGR1 EGR2 EGR3 EGR4 EHF EIF5A2 ELF2 ELF3 ELF4 ELF5 ELK1 ELK3 ELK4 EMX1 EMX2 EN1 EN2 EOMES EP300 ERG ESR1 ESRRA ESRRB ESRRG ESX1 ETS2 ETV1 ETV3 ETV4 ETV6 ETV7 EVX1 EVX2 EZH2 FAAP24 FEV FIGLA FLI1 FOS FOSB FOSL1 FOSL2 FOXA1 FOXA2 FOXA3 FOXB1 FOXC2 FOXD1 FOXD4 FOXD4L1 FOXD4L3 FOXD4L4 FOXD4L5 FOXD4L6 FOXF1 FOXF2 FOXI1 FOXJ1 FOXJ3 FOXK1 FOXL1 FOXL2 FOXN2 FOXO1 FOXO3 FOXO6 FOXP2 FOXP3 FOXQ1 GABPA GABPB1 GATA1 GATA2 GATA3 GATA4 GATA5 GATA6 GBX1 GBX2 GCM1 GCM2 GFI1 GLI1 GLI2 GLIS1 GLIS2 GLIS3 GMEB2 GSC GSC2 GSX1 GSX2 GTF2F1 GTF2I GTF3C2 HAND1 HCFC1 HDAC2 HDX HES4 HES5 HES6 HESX1 HIC1 HIC2 HIF1A HINFP HLF HMBOX1 HMGB3 HMX1 HMX2 HMX3 HNF1A HNF1B HNF4A HNF4G HOXA1 HOXA13 HOXA2 HOXA3 HOXA4 HOXA5 HOXA6 HOXA7 HOXA9 HOXB1 HOXB2 HOXB3 HOXB4 HOXB5 HOXB6 HOXB7 HOXB8 HOXB9 HOXC10 HOXC12 HOXC13 HOXC4 HOXC5 HOXC6 HOXD1 HOXD10 HOXD13 HOXD3 HOXD4 HOXD8 HOXD9 HSF1 HSF5 HSFY1 HSFY2 IKZF1 IL21 IRF1 IRF2 IRF3 IRF4 IRF5 IRF6 IRF7 IRF8 IRF9 IRX1 ISL1 ISL2 ISX JUN JUNB JUND KDM4B KDM5A KLF1 KLF10 KLF11 KLF13 KLF15 KLF16 KLF17 KLF3 KLF6 KLF7 KLF8 KLF9 LBX1 LBX2 LEF1 LHX1 LHX2 LHX3 LHX4 LHX5 LHX6 LHX8 LHX9 LMX1A LMX1B LTF LYL1 MAF MAFA MAFF MAFG MAFK MAX MAZ MECOM MEF2B MEF2C MEF2D MEIS1 MEOX1 MEOX2 MESP2 METTL14 MIOS MIXL1 MLX MLXIP MLXIPL MNT MNX1 MSC MSX1 MSX2 MXI1 MYB MYBL1 MYC MYEF2 MYLK MYOD1 MYOG MYPOP MYRF MZF1 NANOG NANOGP8 NEUROD1 NEUROG1 NFATC1 NFATC2 NFATC3 NFE2 NFE2L1 NFE2L2 NFE2L3 NFIA NFIC NFIL3 NFIX NFKB2 NFYA NFYB NFYC NKX2-2 NKX2-3 NKX2-4 NKX2-5 NKX2-8 NKX3-2 NKX6-1 NKX6-2 NKX6-3 NOTO NR1D1 NR1H2 NR1H3 NR1H4 NR1I2 NR1I3 NR2C1 NR2C2 NR2E3 NR2F1 NR2F2 NR2F6 NR3C1 NR5A2 NRF1 NRL NXPH3 OLIG2 ONECUT1 ONECUT2 ONECUT3 OSR2 OTP OTX2 OVOL2 PATZ1 PAX1 PAX3 PAX4 PAX6 PAX7 PAX8 PAX9 PBX1 PBX3 PDX1 PGR PHF8 PHOX2A PHOX2B PIR PITX3 PKNOX2 PLAG1 PLAGL2 POLE3 POLR2A POLR3A POU1F1 POU2F1 POU2F2 POU2F3 POU3F1 POU3F2 POU4F1 POU4F2 POU4F3 POU5F1 POU6F1 PPARA PPARD PPARG PPARGC1A PRDM1 PRDM14 PRDM15 PRDM4 PROP1 PRRX1 PRRX2 PSMD12 PTPMT1 PURA RAD21 RARA RARB RARG RAX RAX2 RBBP5 RCOR1 REL RELA RELB REST RFX1 RFX2 RFX3 RFX4 RFX7 RFX8 RFXANK RORA RORC RREB1 RUNX1 RUNX2 RUNX3 RXRA RXRB RXRG SETBP1 SETDB1 SHOX2 SIN3A SIX3 SIX6 SMAD1 SMAD4 SMAD7 SMAD9 SMARCC1 SNAI1 SNAI2 SNAI3 SOX1 SOX10 SOX11 SOX12 SOX17 SOX18 SOX2 SOX21 SOX3 SOX30 SOX4 SOX5 SOX7 SOX8 SOX9 SP1 SP110 SP2 SP3 SP4 SP5 SP7 SPI1 SPIB SPIC SREBF1 SREBF2 SRF STAT1 STAT2 STAT3 STAT5A STAT6 TAF1 TAF7 TAL1 TBL1XR1 TBP TBPL1 TBPL2 TBX1 TBX10 TBX15 TBX19 TBX20 TBX21 TBX4 TBX5 TBX6 TCF12 TCF21 TCF23 TCF24 TCF7 TCF7L1 TCF7L2 TEAD1 TEAD2 TEAD3 TEAD4 TEF TFAP2E TFAP4 TFCP2L1 TFDP1 TFDP2 TFE3 THAP1 THAP11 THRA TLX1 TLX2 TLX3 TP63 TP73 TRAF4 TRIM21 TRIM28 TWIST1 UBTF UGP2 UNCX USF1 USF2 VAX1 VAX2 VDR VEZF1 VSX1 VSX2 WRNIP1 WT1 YBX1 YY1 YY2 ZBTB14 ZBTB16 ZBTB17 ZBTB48 ZBTB7A ZBTB7B ZFHX2 ZFP64 ZFP92 ZFX ZNF135 ZNF143 ZNF155 ZNF157 ZNF169 ZNF17 ZNF182 ZNF214 ZNF219 ZNF224 ZNF227 ZNF23 ZNF230 ZNF235 ZNF250 ZNF253 ZNF26 ZNF266 ZNF274 ZNF275 ZNF296 ZNF319 ZNF333 ZNF34 ZNF362 ZNF407 ZNF41 ZNF416 ZNF420 ZNF425 ZNF443 ZNF444 ZNF454 ZNF461 ZNF467 ZNF471 ZNF526 ZNF546 ZNF554 ZNF573 ZNF583 ZNF586 ZNF613 ZNF619 ZNF623 ZNF629 ZNF658 ZNF674 ZNF680 ZNF699 ZNF71 ZNF729 ZNF740 ZNF75A ZNF76 ZNF77 ZNF770 ZNF80 ZNF81 ZNF816 ZNF823 ZNF84 ZNF841 ZNF846 ZNF878 ZNF880 ZNF91 ZSCAN4 ZXDB
Column: 12276_2024_1328_MOESM6_ESM.xlsx-Supplementary_Table_5a-TF

Paper: PMC11541755
